Gene lists read by software from the paper's tables and supplementary files (Rummagene). Names were converted to human gene symbols, whatever the organism studied; row order is not kept.

Genes (421): ANO10, NDUFA11, GNB1, LNPEP, DPM1, TM9SF2, ZW10, KPNB1, SEC62, LPGAT1, ADGRG6, CISD1, TMED2, S100A4, SSR1, SNX7, STOML2, AFG3L2, MYOF, MTCH1, HS2ST1, ATP2C1, GOLPH3, TMEM165, SFXN1, VMP1, SLC25A12, RETREG2, ATP6V1H, GPHRA, CAV2, OCIAD1, ERGIC1, TRABD, DCAKD, EMC4, MFF, HSD17B12, LAMP1, RPL12, TMED3, DERL1, CASD1, RTN3, UQCRC2, SLC75A1, TCP1, YWHAB, VDAC1, SLC11A2, GNG12, MGST3, SQLE, TAPBP, MDFIC, GOLT1B, ABCB10, CERS2, SQOR, COX4I1, SLC3A2, AMFR, ATP5MF, ANO6, TM9SF3, CD63, EMD, UBE3C, RETREG3, WFS1, SSR4, ESYT2, ENDOD1, ATP1A1, SPCS3, TM9SF1, TMEM161A, SURF4, LPCAT3, AGPAT2, SLC1A5, CDS2, CPT1A, SLC44A2, CANX, SDHB, SAMM50, SLC25A10, MAVS, STX12, TMEM259, YIF1A, TMED1, VDAC2, GPD2, AAAS, TAP2, IPO9, ALG5, GET3, RPS2, EMC8, SLC6A9, SLC9D1, MAN1A2, NDC1, ATP2A2, SLC15A4, MT-CO2, STEAP2, ALG3, SLC30A5, CALU, ERLIN2, UQCRC1, CAND1, OXA1L, ATP5PD, FADS2, COPE, LEMD2, VDAC3, DDOST, EMC2, DHCR24, LRRC8C, EI24, COX15, PLXNB2, PTPN1, STEAP1, B4GAT1, ATP5F1C, LGALS1, SUN2, ALG1, MTCH2, TMEM63A, FLNA, THEM6, NRP2, KDSR, YWHAG, SDCBP, PGRMC2, NDUFAF1, CCT2, IFITM2, PSMD8, COG1, KIAA2013, NCEH1, XPO1, YIPF3, ERMP1, NAPA, COPG2, ABCC4, CAV1, SEC31A, RPLP2, HACD3, EMC7, RPN2, ITPR3, RDH11, TMEM245, MBOAT7, RPS5, TMEM14C, PLSCR3, IMMT, ZWINT, SLC2A1, ZDHHC17, PGRMC1, XPOT, SLC25A11, C1GALT1, CERS5, RTN4, SYVN1, TIMM23, EMC3, SLC29A1, ABCD3, ATAD1, S100A10, UQCR10, FAR1, AUP1, MCOLN1, COPG1, UBAC2, TRAP1, DAD1, SEC11A, SDHA, ACAD9, SOAT1, SEC61B, FAM162A, ABCB7, CHCHD3, VCP, MAOA, GOSR2, CDIPT, PIEZO1, LMAN2, ITM2B, AGPAT3, TOMM22, MMS19, RPL23, NOMO1, TMED9, DERL2, RABL3, ADPGK, ADAM9, SCO2, COX20, XPO5, NSDHL, YIF1B, AARS1, SERINC1, PIGN, MCU, VAPA, DEGS1, MLEC, COX6C, PLP2, CNEP1R1, RETREG1, ALDH3A2, NDUFA13, CLTC, CYP1B1, TMEM11, CISD2, SLC25A13, SFXN3, SLC7A6, TMEM63B, SCAP, EXTL2, TMEM33, FUT8, GALNT7, SLC16A1, RPLP0, ALDH2, SPPL2B, DDB1, RHOT1, JAK1, TOMM70, RPL18, SEC61A1, MTHFD1L, FITM2, TFRC, TMEM41B, YIPF6, TBCD, GCN1, CHCHD6, DHRS7B, MON2, FAM3C, ARFGEF2, HSP90AA1, COPB1, SNX4, DHRS7, LRRC8A, ATP1B1, MTX2, VPS16, ADGRF5, GPRC5A, TMEM126A, FAM20B, STEAP3, PHB2, HM13, SLC35E1, HACL2, YIPF4, SLC12A4, EPHX1, SEC22B, NAP1L1, TMEM43, CMTM5, GGCX, GPAT4, SLC25A24, TUFM, TNPO1, FADS3, PPM1G, AGPAT1, SLC7A5, SLC9A6, BAK1, RPS3, IRGM, USP9X, ABHD12, CLCC1, IPO5, DYSF, COPB2, PHGDH, CLPTM1L, ACSL5, TMEM120A, SFT2D3, COX6B1, RAB18, ATP2B1, SLC25A51, TAP1, TMTC3, SLC1A4, HMOX2, ATXN10, SLC30A7, TMEM106B, LBR, ARL6IP5, CYB5B, EMC1, CLPTM1, DNAJC11, TBC1D15, PPP2R1A, SPCS2, FADS1, CSGALNACT2, GALNT2, PIP4P2, BAX, G6PC3, SLC7A1, RPS12, CYRIB, APOOL, ATP5F1B, CYP20A1, NDUFA8, CSE1L, BCAP29, TMX1, STOM, TM9SF4, AGPAT4, ZMPSTE24, ABCC1, ATL3, STX6, FAF2, BRI3BP, HADHB, WLS, RER1, NEDD4, SPTLC2, TM7SF3, SPNS1, SMPD2, TECR, TMEM115, GNAI2, LRPPRC, SIGMAR1, SCAMP2, ABHD16A, IPO7, CHP1, ZFPL1, PLSCR1, UBR4, NDUFB10, ATL2, EIF4A1, SGPL1, TMEM109, REEP5, ZDHHC13, SPTLC1, SACM1L, RPN1, TMED5, MAN2A1, STING1, SEC11C, TMEM168, SLC35B2, COPA, CARD19, STT3A, YIPF5, BCAP31, COA3, ALG11, SLC39A7, RAB1B, IFITM3, NPR3, CYP51A1, NUP188, SQSTM1, LCLAT1, PRAF2, NCLN, SCAMP3
Column: 44319_2026_694_MOESM2_ESM.xlsx-5_Cmtm5_interactors-CRAPome_User_Input

Genes (215): GLT8D1, COPA, SAMM50, NAP1L1, MTHFD1L, TM9SF3, TPST2, DNAJC11, FAR1, CISD1, SLC25A51, MOGS, VAMP3, RAB23, CSGALNACT1, XPO1, GOLM2, VAMP7, MGAT1, PDGFRB, RTN4, ALDH3A2, KIAA2013, LCLAT1, BST2, ATP1A1, PPP2R1A, EPHA2, TUFM, IGF2R, TMPO, STX16, CDH2, PIP4P2, IRGM, SDCBP, QPCTL, BAX, TMEM106C, CTNNB1, TMEM43, HACL2, CANT1, SACM1L, CMTM4, CAV2, TMED9, EXT2, PRAF2, STX4, CAND1, TBCD, TMX4, DIPK2A, ITM2C, NAPA, RPS3, SEC22B, FBXL20, PIP4P1, RER1, PALM, COA3, FDPS, MTCH2, TCP1, COPB1, ECPAS, SCO2, HSD17B12, MGAT2, GNAI2, IGSF1, HSP90B1, ENPP1, YIPF3, UBR4, IMMT, SNX4, ADPGK, GNG12, CMTM6, SRPRB, BCAP31, RAB8A, COX6C, MYOF, SQLE, OGFOD3, GALNT1, ASPH, SLC3A2, STOML2, SLC1A5, SURF4, CANX, CLTC, FAM234A, ATAD1, APOOL, STX8, NEDD4, POMK, SNX2, SLC7A1, ACBD5, STX12, MXRA8, M6PR, ITM2B, CAV1, SFXN3, MAN1A2, UBE2J1, COPG1, ATP2B1, PGRMC2, ECE1, RPN1, SPCS2, LRP1, VPS35, GOLPH3, CD274, FAS, XPO5, SEC61A1, ZFPL1, SNAP23, STX7, ABHD12, ALG1, LEMD2, CEMIP2, ATP2A2, CSGALNACT2, RPS5, GPD2, GALNT4, EXTL2, MAN2A1, IPO5, TFRC, ATP5F1B, TMEM106B, RPLP0, TMEM165, SCAMP3, YIF1B, RPS12, CCDC167, YWHAB, SLC25A1, SLC25A11, AMFR, SLC39A7, EHBP1L1, IPO7, FAM162A, GNB2, YWHAG, APMAP, KPNB1, RYK, TTC39B, SEC11A, S100A4, LRPPRC, STX6, WLS, NDC1, MAOA, CTDSP2, GCN1, GLIPR1, ST3GAL1, IFITM3, CD44, FLNA, CHST12, VTI1B, GNB1, CHSY1, STXBP1, RAC1, USP9X, CD300LB, VDAC2, JAK1, ABCC1, EIF4A1, VAMP8, ATP1B1, VPS45, ERGIC1, RHOC, FASTKD4, STING1, JAG1, HMOX2, SLC29A1, DHRS7B, GALNT2, FKRP, UCHL5, STXBP3, B3GNT2, RETREG3, FAM20B, STEAP3, STX2, FAM3C, RFNG, IPO9, VAMP5
Column: 44319_2026_694_MOESM2_ESM.xlsx-6_Cmtm6_interactors-CRAPome_User_Input

Genes (812): CLTC, ARF5, CCND1, KIAA2013, AGPAT4, TMEM33, ARL4C, EXOC4, SKIC2, ATP5ME, SSR1, XPO5, STK38, FEM1B, STK17B, LRP1, NACA, NPTN, CDC42EP1, SLC27A4, UGDH, TMEM263, KCMF1, BLTP3B, SAMM50, PPP6R1, TMPO, PDLIM7, RAB18, PRKAR2B, GMPS, FBXO30, ADCK1, FADS2, RIC8A, TMLHE, IFT122, FAF2, TM9SF3, CS, LPP, EFR3A, KIRREL3, ATP2A2, PCNA, EPHX1, PSMD2, NDUFA8, FASTKD4, DHRS7B, GBF1, CTNNB1, PFKL, KPNA3, BCL2L13, DCAKD, B4GAT1, ALDH18A1, IPO5, DDB1, DNAJA3, STK39, RIPK3, ARL1, ABCD1, DDX1, SEC61B, STAT1, ACADVL, HNRNPM, USP34, FLII, HADHA, SLC35E1, RACK1, RPL13, ARF4, GPD2, RPL13A, UBR1, VAC14, SLC25A22, VIM, DNM2, HSD17B12, OPA1, LRP6, UQCRQ, MPP1, NOTCH2, NEDD4, VPS4B, PDGFRB, ACADSB, UBR4, DSTN, ACACA, SEC13, MON2, ACVR1, HNRNPK, HNRNPAB, NPEPPS, IARS1, SLC2A1, PIP4P1, MAN2A1, PCDH19, SNAP47, SLC25A30, LRPPRC, TFRC, RPS13, TRAP1, SLC15A4, USP7, STUB1, SQSTM1, PSMD1, VPS13C, FKBP10, TIMM50, PRUNE2, RAP1GDS1, STX17, VPS13A, BID, RANGAP1, TIMM23, NCAPH, MTFR1L, PSMD3, BZW1, GART, ATP5PB, ATP7A, PTPRK, PSMA5, ARCN1, SPTLC1, SLC25A10, ABCC1, TMED2, TIMMDC1, NDUFAF6, DNAAF5, COPZ2, RNH1, ERBB2, ERLIN1, RBX1, VPS4A, WDR35, THEM6, PDE4D, PARL, ITGA11, TCP1, HNRNPF, ARSA, MTOR, NAMPT, AGPAT2, MCM5, MMP14, GCAT, MGST3, RTTN, DUSP3, APOOL, IRF3, UMPS, TOMM70, MTX1, ACSL4, MVK, PEX3, ZZEF1, MLF2, BAG6, ARPC4, DOK1, ATP2B1, RPL23, INTS3, RTN4, SFXN3, BIRC6, MYOF, GPN3, GGCX, KIRREL1, NEK7, IPO4, CUL4B, MAN1B1, SLC25A39, SEC63, SLC25A12, TBCD, MGAT2, FLNA, BCAP31, TBC1D22A, SSR4, STRAP, DVL2, CAD, COPB1, CDIPT, HTRA1, NPM1, ILK, HEATR5A, COLEC12, UQCR10, RPS14, GCLM, SCYL1, PARK7, PHKA1, ARAF, ACTN1, NEK6, ZFPL1, ZW10, PHKA2, ARMCX2, SEC31A, APBB2, PTPRA, TMX3, NAP1L1, GBA1, SLC75A1, VPS52, MFN2, FKBP11, PYCR1, ATP1A1, ATP1B1, P4HB, SMPD4, TBC1D15, PUM1, DPM1, TTC39B, AHSA1, ABCB10, COPB2, HSP90AA1, RDH11, CHST14, TAMM41, DNAJA2, SIGMAR1, COA3, LRBA, LOX, PSMC4, ISCU, DCTN1, BNIP3, COG1, ITGB5, ACTR1A, GLUD1, ACTR3, ETFA, WASHC5, VPS35, CIAO1, ABCD3, TPST2, TAPBP, PSMC2, GET4, NSF, TBX15, MTHFD1L, VWA8, CYP1B1, RHOT1, MICOS13, SCAMP3, AGK, UBE4B, PCBP2, MLEC, CSE1L, ECPAS, TNPO3, PHB2, SLC25A13, STT3A, ERBIN, DNAJC11, ITGAV, IDH1, CISD1, SLC39A7, RIN1, NUP188, ALG2, RAB3GAP2, DYNC1H1, RCN1, PALM, COG3, TGFBR2, NCLN, IQSEC1, PNPLA6, SDF2, PI4KA, MFN1, TM9SF1, KPNB1, CAPZB, MARCKS, COPG2, LPGAT1, DNAJA1, CHCHD6, CCT6A, ITM2B, CCT7, WDR81, SLC25A42, KANK2, COPG1, HSD17B11, CYP39A1, RTCB, RUVBL1, AMBRA1, RER1, AGPAT1, YIF1B, RPL15, XPOT, RPN1, CALU, EPRS1, FLNC, EIF3E, PPP6R3, LRRK2, FAR1, SLC25A1, CDC16, CAPZA2, PASK, ATL3, PIK3R4, FASN, INF2, PDHB, SLC25A24, TSC1, AXL, CAND1, MTX2, RPLP0, EEF1G, PPM1G, POU2F1, VMP1, ESYT2, TAP1, RFTN1, MPDU1, ABHD12, STEAP2, PGAM5, LIMS1, SNX9, DYM, PCDHGA4, NSDHL, GCN1, ABCB7, MXRA8, SEC14L1, ARFGEF1, RHOT2, HTT, MCU, PRPS1, HOOK3, EIF4A1, CUL2, OTULIN, CCT5, PSMC3, PDHX, STAT2, RPS5, ATAD1, EIF2S1, GALK1, RPLP2, MYO10, CDS2, ANAPC1, DNM1L, DNAJB12, RPL19, PRKAR1A, CCT2, TUFM, UBE3C, PSMD4, RPL38, ACLY, PIP4P2, DNAJC7, FASTKD5, EMD, PRUNE1, GNAI2, ACADM, RAB3GAP1, TUBA1C, SCAMP4, VPS53, MMS19, LGALS1, EHD4, ATP2C1, IPO11, XPO1, MIMS1, BLVRA, PPP2R1A, RABGAP1, RAF1, MYBBP1A, SLC25A17, GANAB, LRRFIP1, KNTC1, HSP90B1, UBAP2L, MRC2, IFITM3, ERLIN2, MAP1B, SH3BP4, ARFGEF2, RPS27, PHGDH, AFG2A, VAPA, PLEKHH3, DERL1, PIEZO1, RPS16, SFXN1, SLC35F6, UBL4A, TAP2, SACM1L, FARP1, THBS1, STOM, CANX, RIPK1, CPSF3, HACD3, AP2B1, HUWE1, HS2ST1, FADS3, AP3B1, PTPN23, ATP6V1H, HNRNPA1, CAND2, RDH13, IFRD1, PSMD5, VASN, NDUFS3, SEC22B, CLIC4, COPE, WLS, FN1, ALG5, CAV1, NUP93, TNFAIP2, GFPT1, EHD1, ABHD17B, STEAP3, NUDT5, PPP2R2A, EARS2, HEATR6, SKIC8, KDSR, PFAS, SLC3A2, ALDH2, SAE1, DDOST, SDF4, TARDBP, HNRNPH1, PSMC5, FKBP8, RPS20, TUBA4A, NTPCR, MAP2K3, DOP1A, VDAC2, PRDX6, MTCH1, ATXN10, DOP1B, CPSF2, BAG2, ABR, ADCK5, DDR2, TTC21B, SDCBP, CAV2, RPL12, SKIC3, CNNM3, PCK2, ATP5F1C, RABL3, CCT8, OXA1L, PALM2AKAP2, VCP, TM9SF4, LCLAT1, SPNS1, PAICS, CYP20A1, SLC33A1, RARS1, MAP2K2, HLTF, HCCS, MCUB, TMEM106B, PCDHB14, DHCR24, MAVS, PIGS, CPT1A, ATP6V1A, RPS12, PLXNB2, YIPF3, UBR2, THADA, ALDH1L2, SQLE, QSOX2, ATRN, VPS51, LRRC40, AFG3L2, VAT1, TMEM165, TMEM43, SPART, PIK3R1, GLIPR2, USP24, TMEM120A, FIS1, SDHA, ACSL3, PPP6C, SDF2L1, JAK1, ADPGK, RCN2, APMAP, GPAT4, IPO7, NAXD, MAGED1, SLC25A51, AIMP1, NCDN, NF1, YWHAQ, MPV17, SMPD2, WDR19, PCBP1, CCT4, ACO2, TMEM41B, TMED9, BAG3, RTN3, ADGRL2, RELCH, RPN2, ZYG11B, SLC20A1, ATP5MK, SEC61A1, DNAJB11, ABCF2, ACSL5, PTPMT1, HACL2, LPCAT1, DNAJB2, ACAA2, LMNA, SURF4, MYO9B, ACADS, MED23, SHMT2, TIMM17A, RUFY2, USP9X, ABHD16A, VDAC1, TMEM126A, VCPIP1, GPR176, ACAT1, P4HA1, AARS1, PYCR2, ALDH3A2, RBFOX2, GOLT1B, AP3M1, ADGRG6, NUP107, VDAC3, EHD2, SERPINH1, PSMD8, UQCRC1, NDUFS2, CEP55, AKAP8, PRKACB, SRPRB, CNN2, NDUFA13, BCR, DNAJB6, CIP2A, INTS7, IRAK1, WAPL, AUP1, ATM, WDR7, ARMC6, ATP1B3, GSDME, SLC44A2, DECR2, IMMT, RPTOR, AIFM1, NUP155, SNX4, CMTM8, PLAA, RAB1B, PANK4, STOML2, MAIP1, FARSA, YWHAH, PSMC1, USP5, RAB9A, RUVBL2, NRP2, IPO9, FADS1, CLPX, EEF1AKMT2, ERGIC1, SUN2, SPTLC2, RIOK3, SLC25A35, RPS3, TNS3, NFS1, UNC45A, CHCHD3, S100A4, AP2M1, SLC16A1, ITGB1, MSTO1, LARS1, PSMC6, IFT140, HSPD1, TRIP13, TBC1D9B, TMEM70, ADGRF5, BGN, COPA, LDHA, PFKM, TECR, CLPTM1, ADAM9, TNPO1, PDXDC1, NARS1, TMEM259, POLR2E, TTC27, AMFR, MTCH2, WDFY3, PGRMC2, FIG4, ABCF3, APP, PSMD14, PDCD2, TBC1D8B, NPR2, RAB8A, MICU1, XPO7, RNF213, NR3C1, DEGS1, ECI1, ECE1, CDK1, CNN3, MT-CO2, PCOLCE, BABAM2, WDR13, RBBP7, DHRS7, CDC42EP3, PBDC1, ATP5F1B, EIF4G2, SCYL2, RPS2, QPCTL, PDK3, CKAP4, AEBP1, IPO13, LDLR, SLC25A40, LTN1, HAX1, MAOA, PSMB5, CTNND1, PDLIM5, TMEM209, TIMM17B, SCO2, DNAJB4, ALDH3B1, NAP1L4, RPS6, TBC1D17, NNT, MSH2, PPA1, SLC25A11, IRGM, UQCRC2, PLS3, FAM162A, YWHAG, NDUFS7, GNAS, ITM2C, CGNL1, YWHAB, PREB, MGAT1, SQOR, ITPR3, COX15, GAA, ATP5MF, RELL1, NISCH, ZYX, CARD19, COPZ1, COXFA4, ATP5PD
Column: 44319_2026_694_MOESM2_ESM.xlsx-8_Cmtm8_interactors-CRAPome_User_Input

Genes (887): CAVIN1, CALU, TMED7, GALNT7, ICAM1, STX6, CFL1, PCID2, STEAP3, LRFN4, SLC25A1, SRSF1, ACTN1, DNAJA3, RPL23A, COMT, EPPK1, ATAD1, FBN1, ABCB7, TRAF2, GOLM2, IPO5, SNRPC, LMAN2, TMEM201, ECPAS, MFAP5, LPCAT1, GSDME, MASTL, YIPF6, YTHDF1, MAP6D1, COL1A2, ABCC1, ALCAM, RPS6, SCAMP3, GNB1, CKAP4, GTF2I, TMEM109, ITGB4, TRABD, STX8, ERGIC3, S100A11, YIPF4, HIGD1A, TMEM33, HAT1, ACSS2, SERPINA1, CD5L, EIF4A1, VAMP7, ASS1, C1QBP, SEC62, SRPRB, GNAI3, TMEM9, ANXA4, UBAP2L, LPGAT1, DHCR24, RPL13, RETREG2, ECSIT, SCYL2, YWHAE, TMED1, VCP, DSG2, MAVS, CDK1, PKM, CIRBP, SLC38A2, PSMA5, DAZAP1, DDOST, VTI1A, PSMD10, RPL30, ATP1B1, TUBA1A, S100A8, MRPL3, C17orf75, MYH6, STX10, TIMM22, IGF1R, RPS3A, DPT, PTPRJ, TAP1, ATP6V1H, NAMPT, SYPL1, VAPA, TELO2, SLC27A2, COL6A3, MOSPD2, SRSF3, IPO4, DDX17, GLB1, MMS19, SSBP1, BCAP31, CISD2, EGFR, ATP2C1, MSMO1, LDLR, STXBP1, RER1, XXYLT1, C1orf198, PSMB4, ITGAV, NDUFA13, EIF3E, HSPA5, RPL15, LRPPRC, VDAC3, COX15, DSC1, FABP5, TUBB6, NAP1L1, UBR5, RPL7A, LRRC59, PLBD1, CAT, LGALS1, CAPZB, C3, PNKD, ABCC4, PIP, CISD1, CD58, PIEZO1, RPS2, TAGLN2, SERPINB4, EEF1D, A2M, M6PR, STOML2, PHB2, SLC25A15, UPF1, S100A16, ARL6IP1, RPL32, COQ8A, PSMA6, YTHDF2, VTN, OGN, RPS29, GOSR1, SLC35F6, DNAAF5, EIF3G, LDHA, ASPH, QSOX2, LAMC2, PABPC4, HEXB, H4C1, YWHAG, MOV10, SCD, CANX, C4BPA, WWP2, STOM, TAP2, RUFY1, SERPINB7, SLC25A22, C1QC, TBCD, TM9SF3, SEC61G, GHITM, ZRANB2, COPB1, RNF149, CTSV, TPM3, NCBP1, SLC39A14, DSP, PSMD2, SYNCRIP, ATXN10, PFKP, PLXNB2, SLC25A5, IMPA2, STX2, CALR, PABPC1, CD274, XRCC6, AAR2, COL1A1, SLC16A3, EPRS1, NDUFB5, PRKCSH, STRAP, RPS17, DMD, PARP1, S100A14, TRIP13, PEX3, AMFR, PODXL, ATP5PO, TECR, ASAH1, PLP2, NCCRP1, AFG3L2, ACTN4, MYOF, SFXN3, JCHAIN, CLNS1A, YTHDF3, AIMP1, HADHA, ITM2B, RPL27A, TMEM129, S100A10, HM13, LRFN1, RPS27, SBSN, CSTA, ERH, ALG1, ODR4, STT3A, IL6ST, PAPPA, APOB, FGA, TM2D2, BLMH, EIF3M, DHCR7, MYH14, RPL17, ARL3, ATP5F1A, USP9X, PPIP5K2, DNAJA1, NUP210, NUP155, NPC1, PSMB6, CTNNA1, YBX1, SOD2, KDSR, PSMB7, SPPL2B, STK38, LUM, TNFSF9, GPRC5A, ATP2A2, RAB1B, GSTP1, HNRNPD, IL1RN, COA3, COPG1, SLC25A13, MRPS7, COL6A2, B2M, DMBT1, RBMS2, PRPS2, NDFIP1, PLEKHB2, TMEM41A, MBNL1, GAPDHS, LTF, TM9SF2, TMEM223, AP3D1, APOA1, GGH, RPL21, NDUFA11, EIF2S1, RNF123, PSMA2, GCDH, LGALS7, OXA1L, KHDRBS1, PRSS3, NUCLEOLIN, SLC26A6, RPS16, NDC1, VAMP8, PURA, ALG3, EIF3F, EI24, ENO1, SEC61B, B4GAT1, TMOD3, ATP13A3, PDE3B, MMP15, ECM1, PGRMC2, ECEL1, NT5C3A, GAPDH, GOLM1, GPX8, GANAB, HFE, ARG1, TMEM11, RPL4, GSDMA, RPS13, SLC30A6, RTN3, PPIA, EEF1G, NDFIP2, LYZ, MTCH2, NDUFB10, SLC44A2, PTBP1, ASPM, CLTC, PPL, MATR3, NCBP2, APOC3, LCLAT1, WDR77, DPM1, SLC7A5, PPM1G, DYM, AIFM1, MCOLN1, RPL13A, PSMC3IP, CCT5, DCD, SLC7A1, FHOD1, RPN1, ROMO1, ATP1B3, GBP1, FASN, CMTM6, IMMT, HACD3, PTGES3, NUP205, HBA1, GPN3, CDKAL1, CPA4, MRPL45, A2ML1, INSR, UQCR10, CKLF, RPS4X, RPL19, CSTB, GNS, GOLPH3, TRIM21, RPL9, ATP5MF, PRSS56, SYNE1, IGF2R, RAB14, PRDX2, ATP5MK, GAPVD1, PRKDC, NONO, EPHA2, RPS8, CPNE3, PDIA3, VAMP3, BAG2, CPEB4, RETREG3, FGB, FAM162A, S100A9, SIGMAR1, MRPL44, LMO7, HS2ST1, YWHAH, JAK1, PIEZO2, ERLIN2, MYL6, CMTM4, MAP2K2, SSR3, CAPRIN1, BST2, SLC1A3, TGM1, TRAP1, WWP1, IPO7, HNRNPU, MBOAT7, ANXA1, OPA1, RBM3, CTSH, STX7, MYH9, FGG, MGST3, RPL14, CKB, EBP, CD70, ELAVL1, CRYAB, NUP93, TOMM70, APOH, FBXL20, PKP1, MSH2, PSMA4, TF, DDX60L, UPK3BL1, HNRNPA3, TMEM165, PDIA6, PHB1, NOC2L, CD59, NDUFV1, RPL22, SLC16A6, CDH1, DNAJC13, SERPINB2, SLC19A1, LEMD2, YIPF3, PSMD4, SAMM50, FLNB, HSPA8, ATP2B1, CTSD, SPATA7, RPL18, COX6C, SACM1L, EIF3L, MTX2, TAPBP, DCUN1D5, NDUFAF1, TGM5, DNAJC11, SNX2, ALOX12B, ACAT1, ERMP1, TM9SF1, CALML3, SDR9C7, PPM1B, LGALS3, HSPB1, SRP9, PPIB, SEMG1, SLC3A2, RPL11, PGAM5, RPS3, NDUFA8, HNRNPM, RTCB, GLG1, AGPAT5, MAT2A, NDUFA6, PLEC, GLIPR1, LIFR, ENDOD1, RHOT2, EMC2, GLT8D2, BSG, RPL23, HSP90AB1, MSLN, SLC38A1, RPL7, EEF2, GLMN, RBFOX2, UBIAD1, LGALS3BP, AGR3, ABCD1, STX16, HNRNPA0, CPT1A, RPS20, RPS19, TMED2, XPO5, CYC1, NPM1, LYPD3, ZG16B, PRPS1, TMED10, ATP1A1, KCMF1, RPS14, RPL3, ABCB6, SERPINB3, ALDH3A2, TTN, EMD, HLA-A, MACROH2A1, WLS, PROCR, RAB7A, ATP5PB, DDB1, TMEM161A, IL36G, IGSF3, HNRNPH2, MUL1, ACAA2, NDUFS1, RPLP2, TMX3, FAM3A, CHCHD6, SPTAN1, C1QB, CAV1, HLA-B, GALNT6, CALML5, G6PC3, CSGALNACT1, LY6K, ATP5PF, PIGM, RACK1, TMT1A, ALDOA, CD9, DDX1, HSPD1, FAR1, CAPZA1, SEMG2, AHNAK2, XRCC5, TMX1, RPL8, NAP1L4, RPL12, RPS28, PTRH2, FAS, AHNAK, DAGLB, FLVCR1, STX4, VKORC1, VDAC2, RPL38, XPO1, MANEAL, CD55, ARF4, EIF3H, CASP14, SPCS2, GAA, RAB2A, FN1, SLC25A11, QPCTL, TUBB, FAM20B, AKAP11, COPA, TUFM, SLC25A3, EIF4B, TMEM63B, EPHX1, LY6G6C, GGCT, RPS25, GLT8D1, PKP3, RPSA, VIM, FLNA, VDAC1, CDSN, SFXN1, HNRNPL, PFN1, RTN4, TACSTD2, SERPINB12, RPL24, CLCC1, KRT19, LAMP1, TNFRSF10B, P4HB, BET1, DDR2, HSP90B1, KLK7, CLPTM1L, VPS45, KPRP, MYADM, SERPINA12, HNRNPH1, HNRNPUL1, ERC1, TXNDC15, STEAP4, LTBR, TFAM, MSI2, UQCRC2, FOLR1, COX6B1, TANGO6, PRPSAP2, COL12A1, HNRNPF, LMNA, HSPA9, NPR3, DMAC1, PIGG, IPO9, HNRNPDL, DSC3, BGN, ERGIC1, TMED9, TNPO1, CLU, TGM3, PRPF19, FASTKD2, PRMT5, ATP5F1B, HACL2, DSG1, MRPL39, CAPNS1, UBR4, CAPN1, KIF11, PHGDH, THEM6, RNF213, TGFBR1, NCOA6, ZDHHC17, PARK7, IVNS1ABP, NACA, KIAA2013, RCN1, PLG, HNRNPAB, TOR1AIP1, ZMPSTE24, LNPEP, CD44, CD63, TUBA1C, SPTLC1, CYB5R1, RPS5, PNP, ERLIN1, ERBB2, ITIH1, HNRNPH3, MYH3, SLC67A1, PCNA, UCK2, GALNT1, RMDN2, RPS23, CYB5B, KPLCE, ACACA, TRIM29, C5AR1, KIRREL1, SLC25A6, PRDX1, PI4K2A, EIF3B, CERS2, TGFBI, TMEM106B, SLIRP, PIP4P1, RMDN3, PCBP1, ITCH, FAM3C, MFAP2, GALNT2, CLPX, MTCH1, MYH7, PSMB3, PLIN3, RPS21, ABCD3, SPNS1, CAND1, PDXDC1, JUP, LDHB, TPI1, HLA-C, PRDX4, RBM14, NDUFB7, HADHB, OSTC, RAB9A, RAN, PLOD2, PTS, EIF3I, ACAD9, PTPN1, CLN6, CTSC, SEC22B, YWHAZ, PIGR, CSE1L, VCL, TMEM43, ATP5F1C, SLC39A3, SQSTM1, YWHAB, EVPL, SLC2A1, ATP6V1A, HNRNPK, FAM234A, CTSA, AAAS, DCN, SKIC8, KRT18, RPS18, POF1B, GCN1, PSMB1, HSP90AA1, RPS15A, TBC1D15, S100A7, CHCHD3, GGCX, SNRPD3, FAM8A1, TAB1, MT-ATP6, CPS1, RPS12, CHN2, SFPQ, TTC27, MPZL1, TMEM59, UNC45A, CCT8, PTPRF, CYB5R3, ANXA5, NOTCH2, RPL6, AUP1, TXN, RPL10, MAN2B1, ALDOC, PRPSAP1, PON2, NDUFB9, SPTBN1, COL6A1, SERBP1, STX12, HAL, RPS9, TMED4, NUP188, CAV2, S100A4, NSF, AZGP1, RPL10A, HIGD2A, KLK5, ITGB6, IRAK1, CDIPT, NUBP2, TUBB3, PABPN1, PIGO, HNRNPA2B1, SDCBP, RAB18, TFRC, OCIAD1, PACSIN3, TARBP1, XPOT
Column: 44319_2026_694_MOESM4_ESM.xlsx-2_human_CMTM6_interactome-Gene_names; 44319_2026_694_MOESM4_ESM.xlsx-2_human_CMTM6_interactome-Gene_names_1

Genes (134): TOMM70, VAMP3, ECEL1, SEC22B, RNF149, SLC7A5, CFL1, IVNS1ABP, YWHAZ, ATP2B1, LDLR, CD44, GLT8D1, AGPAT5, IGF2R, RPS3A, USP9X, ATP1A1, FAM20B, DNAJA1, VAMP8, KDSR, COX15, PARP1, ATP1B3, BAG2, GPRC5A, SRPRB, HACD3, SLC3A2, PFN1, STX10, HACL2, STK38, SCAMP3, STOM, PPIA, VCP, CD70, ATP2A2, SLC38A2, TMED9, PIP4P1, PRPF19, ATP6V1A, PRPS1, PFKP, VAPA, GALNT6, SCD, NDUFB10, PTBP1, COPG1, CHCHD3, TUFM, STXBP1, GPX8, ATP2C1, TFRC, FAS, TMEM165, FAM3C, LRPPRC, LTF, TM9SF3, IPO7, BSG, RPL7A, TGFBR1, SIGMAR1, TPI1, PTPN1, ERGIC1, SLC38A1, TAP1, XXYLT1, PRKDC, TNFSF9, CD58, CANX, PIGO, TUBA1C, TMED10, VDAC3, IMMT, VDAC2, STX6, ZRANB2, RETREG3, CPT1A, TRIP13, DHCR24, GLIPR1, RUFY1, HLA-C, HSPD1, KPRP, UBR4, ATP1B1, ECPAS, SAMM50, CMTM6, TAP2, SPTLC1, HNRNPA0, DNAJC11, COPA, RPN1, LGALS3BP, SLC25A22, M6PR, TMEM33, JAK1, QPCTL, CD274, STX2, KIAA2013, IPO5, FBXL20, CCT5, TMEM43, TMED7, MTCH2, RMDN3, TMX1, PGAM5, STEAP4, FAM234A, TMED2, GALNT2, ATAD1, BCAP31, GHITM, HADHB
Column: 44319_2026_694_MOESM4_ESM.xlsx-3_human_CMTM6_CRAPome-Gene_names; 44319_2026_694_MOESM4_ESM.xlsx-3_human_CMTM6_CRAPome-Gene_names_1

Genes (135): HACL2, SIGMAR1, SCAMP3, DNAJC11, BAG2, STX2, CANX, GPX8, KIAA2013, SLC38A1, PIP4P1, BSG, GLIPR1, ATP2A2, NDUFB10, VAMP8, CPT1A, RUFY1, SLC25A22, CMTM6, ATP1B3, XXYLT1, ATP2B1, RPL7A, GALNT6, GALNT2, LGALS3BP, TMX1, FAM20B, ATP2C1, PIGO, TMED10, SAMM50, STOM, QPCTL, ZRANB2, VCP, SEC22B, TMED9, LTF, ECEL1, TMEM165, TGFBR1, ATP6V1A, STX10, VAMP3, COPA, CD44, TFRC, CHCHD3, STXBP1, USP9X, UBR4, PTPN1, PRKDC, PFKP, RPS3A, TOMM70, CCT5, TNFSF9, KDSR, TMED7, HSPD1, VAPA, GLT8D1, TUFM, DHCR24, PRPF19, MTCH2, SRPRB, IMMT, RMDN3, LDLR, RNF149, SPTLC1, TMEM33, CD70, CD274, HLA-C, KPRP, PGAM5, PRPS1, ATP1A1, DNAJA1, PTBP1, STEAP4, IPO7, FBXL20, HNRNPA0, GPRC5A, TAP1, RETREG3, CFL1, RPN1, JAK1, CD58, FAS, HACD3, AGPAT5, TPI1, IVNS1ABP, TMEM43, BCAP31, ATP1B1, IPO5, VDAC2, PFN1, TAP2, ECPAS, IGF2R, GHITM, SCD, SLC38A2, TMED2, HADHB, FAM234A, LRPPRC, SLC7A5, STX6, TRIP13, SLC3A2, ERGIC1, FAM3C, COX15, M6PR, PARP1, PPIA, TUBA1C, COPG1, ATAD1, VDAC3, TM9SF3, GPHRA, STK38, YWHAZ
Column: 44319_2026_694_MOESM4_ESM.xlsx-3_human_CMTM6_CRAPome-CRAPome_Mapped_Gene_Symbol

Paper: PMC12979680
